Paper: PMC9587674
Gene lists read by software from the paper's tables and supplementary files (Rummagene). Names were converted to human gene symbols, whatever the organism studied; row order is not kept.

Column: 6010952.f1.xlsx-vin-VIN-related_genes
Caption: Supplementary file 1: the potential targets of polydatin in the treatment of vincristine-induced neurotoxicity  Click here for additional data file
Genes (1924): VEZF1 PITX2 GPR132 NFKBIB CLIC2 SREBF1 F10 SOD1 GBP2 RHOF LY96 BIRC2 MATR3 H2BC12 MTPN CRTAP MYC NFKBIA DKK1 RBM6 FZD4 LILRB1 CDK1 EPRS1 VPS13D NPIPB3 INHBA POLA1 TANK HOXB7 CRP TFDP3 UBA7 MARCHF7 TAC1 SPRED1 HSPA14 ZNF581 UROD HMGA2 POU2F1 PRP4K MCRS1 BID IL10RA IDH1 YBX1 DHRS7 FCGR1A VASP G3BP1 TRAF2 MAPRE1 DAPK1 EIF4EBP1 PMS1 CXCL8 STX12 RBM18 IL23A FZR1 SNX4 ZNF692 JAK2 KCNA5 ATP8A1 EIF2AK3 CDK2 CYP1A2 PRL CYB5A TFE3 CXCL12 TCEA2 CARHSP1 NPPA RPL5 MAP2 SLC25A1 CD33 DBN1 ANXA2 KYNU SRSF11 MALT1 MXI1 CDCA3 PCSK2 E2F1 ABCD3 FLT3 FNBP1 ITGA1 SETD1B ESM1 IL2RB H2BC4 RSRP1 TP73 NOS1 PLCXD1 CYP3A4 SLC15A4 EIF4A1 HHAT ITGA2 TIMP2 CACYBP CD74 H2BC5 F8 BRMS1 MVP RAB9A MXD3 RGS17 TNFAIP6 SAMHD1 DTL PANK2 LGALS3 TFPI2 WNT7A CYP2C8 IVL CGA HMCN1 VWF CALM2 NES RBM12 PTGS1 PRF1 ASXL1 SBF2 XPNPEP3 CCNB1 RIPK1 GFAP PARP1 PKIG ACAD9 FLT4 RPL10 GSTM1 ENO2 TBX22 FGFR1 SLC25A11 IL1A PDGFRA MMP13 UGGT2 SCO2 DDX52 COL5A2 CD58 USF1 LENG8 EIF1 PTPRK FPGS NFE2L1 ABCA1 COMT SH3YL1 KCNH2 DSG1 GAL BORCS7 ANAPC1 CASP6 SCAMP2 ELK3 IGHMBP2 SETD6 FAM13B SBNO1 PIK3CB CIC RAB12 ABCA8 HRAS SERPINE1 P2RX7 LARP1B SLC9A9 PFAS SMC6 LCORL TSG101 MAPK1 ARID4B RB1 PRKCA IL10RB FRY GADD45G SCAF11 IRAK1 RNF19B LIF CHML PGR ITPR1 PTEN TPCN2 RASSF1 GON4L HDAC1 EIF4A2 SOD2 SERPINC1 TDRD9 MAP10 NINJ1 ALDH3A1 MARCO GPATCH2 TK1 P4HA1 BASP1 OGA TPD52 UGT1A1 NISCH EGFR TENT5C PLEKHF2 GTF3C3 UGCG NRAS E2F8 HYLS1 LBR SLC5A6 PYY SNU13 SGPL1 PTPRO ZNF165 H2AC6 POLQ PVRIG ABCC2 FANCG HSPG2 JAK1 PDIA3 HSPA9 KAT8 TMF1 ERCC1 CEACAM1 CES5A STMN1 DGUOK RECK CEP72 RRP7A MMD XPO1 PEX11B JCHAIN RABIF EBLN2 PNOC HBD SELENOH IMPA2 CA9 SMARCA4 TNNT2 NABP1 MYSM1 PGPEP1 ACKR3 ADRB2 PC AARS1 PRIM1 SFN DCK ABCC4 IL9 TRB FBXO15 CDKN2B ZFYVE16 GMPS AAMDC PHTF2 CCNE2 SERINC5 VPS53 APLN EVC MAGEA3 PM20D2 ATAD2 GPR180 CPT1C CDC34 TM2D1 CYP1A1 GRAP2 FBXL20 ATP11A SNCG SP4 THEM6 TRIM45 F2 SESN1 GART MTA3 HNRNPDL ACTN1 GAS7 GBP1 VTI1A TIPE1 CHEK1 CXCL10 HDAC6 DYNC1H1 TULP4 NSMCE4A BCR EPOR IL12B STIP1 LRBA RAB11FIP1 ATF5 IGF1R ARL6IP1 TWIST1 BCLAF1 ILDR1 EML6 IPO5 TNFRSF1B STAT5A GSTT1 AK1 PTPN6 TOMM70 RUNX1T1 CCNE1 BIRC3 NMNAT1 BUB3 TMEM38A AP1S2 PIK3C2B IRF1 ICAM3 ERAP2 MKNK2 CASP9 ITPKB GARIN1B APOC2 MAD2L1BP ITGB1BP2 IL4 ATF2 TLR7 G6PD NRG1 MCOLN2 TNFSF11 IL18 CD38 MT1HL1 SUZ12 MTRR PFKFB4 FOXO1 EWSR1 CSF1R BCL2L2 NFAT5 EPO ZNF652 TTYH2 PDCD1LG2 PBXIP1 MAPRE3 CXCL9 CD99 PIK3CD PRDM2 TWF1 GOLGA8B TIA1 BCL2L12 CD4 PSMG4 IL17RB POLR3K MACF1 PLA2G6 NTF3 SNRPA1 IDUA PDE3B SQSTM1 NF1 NDUFB4 SIRT1 CDK19 ZMYND8 CGB7 FOXP1 SNRNP200 NMUR1 ATP6V0E1 CTH MDM4 PLK1 APOD CCDC82 ZNF443 REL HSF1 BCL10 ATF6 TPD52L1 HAVCR2 ENSA ARF4 LITAF NCBP1 RAB39B SIAH2 HLF PPL BAD ETV6 PELI1 NBN ID3 SLC22A2 DOK5 NT5E OGT UBR2 FLOT2 SBF1 PRNP ACTC1 TMEM177 ANKRD13C CDC25A HSP90B1 VPS72 GPR137B MTOR AGBL3 JUP PTGR2 CYP3A5 SNN PGM1 COL1A2 RCOR1 ATP1A2 SLCO1B1 BATF MAPK8 TNIP2 PGK1 RBM4B CD46 UBC DOCK8 BMP4 PTGS2 MPZ SACK1D NRN1 MAP3K8 THBD SST TAT EOMES PPP1R10 ARHGEF2 RRM2 GAST BAMBI XRCC1 ZNF225 SMPD1 HS2ST1 MUTYH LMNA AKAP10 PRKCE ABL1 PSG2 PRRG4 PRMT1 LCP2 HSPD1 RAB11FIP3 PITPNB ALDH1A1 FGA SENP1 LDLRAP1 TMEM163 OXTR H2BC7 NCOA7 ABCC8 PTGER4 PRPF4 JPH4 PAX5 EME2 N4BP2L2 NMNAT3 CSF2 MTFR2 POMC LTA DUSP16 MAGT1 USP25 DNA2 FGF2 AMD1 EGFL6 MYOD1 CTLA4 HMGB2 OLAH TUBA4A MAPK9 YPEL5 CD274 GOLGA8A SIGLEC7 CYGB CCN2 TMEM200A TP53I3 ICAM4 SEC31B PENK NEFL MT-CYB BDKRB1 DMTF1 ALPK2 RAD51 EIF2S1 PNPLA3 VIT SOBP PIM2 ABCB4 PIK3C3 SGK1 SREK1 SIRPA TIMP3 APTX NXT1 ARHGAP18 TRIB1 ERBB2 SYF2 GADD45A INTS10 CBX3 METTL3 RPAIN AFF1 TRAF1 SUMF1 ESCO2 SMU1 RBBP4 PLA1A PDGFRB FCGR2B BLM OSM APOA1 YTHDF3 SLC29A1 ABCG1 PYHIN1 CACNA2D1 VPS25 KAT5 RAB6C CIAPIN1 GADD45B JUN EPM2AIP1 SLC10A2 CYP4F3 HSPA8 TRIM22 TNNI3 DIP2A RND3 CDKN1B FOXK2 DNASE1L3 SLC22A23 CD34 KRT23 HP HBB SSBP1 NDUFAF6 PARP9 RIPK2 TAF15 BDKRB2 CCDC198 SAMSN1 HOOK1 CYP4F2 PLEKHA2 ATP5F1C MT1F KPNA2 RAB29 MCL1 KDSR ITPRIPL1 QRICH1 ITGB1 CDC25C CDH1 SLC5A5 AKT2 S100B EDN1 ARID2 PLA2G4C EHMT2 GBP6 TUBB2A CNTN2 RPL13 MT2A SLC16A1 SNX25 RAF1 STAT3 CCNG1 CCDC12 STAT1 ZNF638 STRIP2 EGF MAP4K4 CHGA BLVRA DLG4 KMT5B ELF3 CCDC32 SYNCRIP MPO ABHD11 DUX4 CPEB2 AFP SLAMF1 ZNF830 TNFAIP3 VDAC1 CARD11 HECTD4 ATM MUC1 DONSON ASS1 NOTCH1 PDAP1 CASP3 GSR HIF1A SERPINF2 KAT2B H2BC6 SLC44A5 TAP1 GCLC DHFR NUDT7 TNFRSF9 IL1R1 AK3 TTC3 S100A8 ACTN2 SLC20A1 FASTKD2 ITGAL KIT LTO1 ITGA4 MGAT4A PPP2R3C RAD54B ABCB11 ACP5 RBBP8 S100A1 ATP2B4 SP100 DNAJC10 DOCK4 CRTC3 SPI1 RNF144A RGS1 USP34 CD59 PDGFB ANKRD37 TSHZ1 LIMK2 DRAM1 NPY NDRG1 TUBA1A MAD2L1 CENPC INPP4B ANXA6 TNFSF14 MED25 TCL1A MARCKS SCLY SIDT2 S100A6 DUSP19 CPNE3 SDHB PTPN11 TNFRSF1A CCAR1 CENPU CD48 ANKHD1 ERCC2 CD19 EGR2 TNFRSF19 CSF3 MME CDKN1A THEMIS2 TUBGCP5 SFXN3 PDK1 CYP2C9 ESD INPP1 CCL2 CALR RPS13 ATP2A3 UBR4 SP1 BRCA2 BUB1B CIRBP AICDA TGDS ICAM1 TUBB IL10 CTC1 GSK3B HINT3 IREB2 FKBP5 FOLR1 PLAU CNKSR2 CDKN2A SLC18A2 CERS1 POR PPP1R3E MRPL50 SEPTIN6 HK1 FLI1 MATN2 DAAM1 NR3C1 L1CAM ESR1 GATA3 TRAF3 CALD1 TAFAZZIN TRIM2 FASLG FFAR2 CUL4A FSD1L PIK3C2G SARM1 TUBB3 BARD1 CDK4 SON BNIP3L FERMT2 HIVEP3 LDLRAD4 SEPTIN9 LEP TMEM267 SMAD4 PLEK HCK ITFG1 IL9R ETS2 CIITA SLC4A7 KCNN2 RACK1 NAA25 PPARG EIF3M PTHLH PXT1 RPL31 SERPINB10 IFNG KMT2A KIF1B TYMP IDO1 ABCC1 SLC38A9 GNG2 KIF2A TLCD1 MTG2 CD86 RPS27L ING1 CR1 HNRNPU WSB1 ICA1L EXO1 TNFSF13B EFNA4 HLA-G RARB CD83 COL15A1 ZNF395 AIM2 HNRNPD TIRAP U2SURP FBXO33 BCL2 GALNS AGT ZMAT3 PCNX2 ARL5B SIAH1 CCR7 SLC2A1 IFNA2 MYB CCL4 MCCC2 AKR1C1 MND1 SLFN13 S100A4 TBL1XR1 CD163 ZCCHC2 MRPL39 SPARC PPIG MAX FAS TBC1D8B TOP2A SLC7A11 NFKB1 FIG4 INHA YBX2 TENT2 CSNK1A1 CCR4 ARHGEF6 CKAP2 HSPA5 HSP90AA1 CHD1L VEGFA LAMA2 CRAT BMP6 MTHFD2L PATL1 CHM DDX60 ADAMTS13 NEURL3 PMP22 NPL NOS3 FABP2 THADA ABTB2 KDR FCGR3A MAPT SRSF1 IL2RG HNRNPA2B1 MT1G DUSP1 GRAMD2B ALMS1 PAX3 CCDC186 HAMP FBXO5 LAIR2 KCNMB1 RBM17 P2RX5 CDX2 SYTL3 GJC1 WDR90 ITGAX GAPDH CSTA IKBKB SPON1 RIF1 SOS1 SPHK1 ANG SIVA1 TTC9C HMOX1 GOPC VAMP2 FGFR3 TXN2 DOK4 XIAP RNASE6 PSD3 TREX1 CGB5 IFNA1 DHRS11 CAPG USP37 IKZF2 SDCBP RHOA RICTOR RAB7A KDM2B BCL2L11 ITGB2 PPM1A POLR1H NMRK2 TERT JPT1 MCMBP MAP7 TUBA3D GFM1 ING2 ZNRF2 PIK3C2A PLAT MED31 BCL11B TMCC3 TIGAR BCL2L1 NREP DCUN1D1 GSTP1 FADD RTL10 MT1X ATF4 ADRB1 TP53INP1 MYH11 GSPT1 ZFP36 FLT1 AKR1B1 FNBP4 FAM111B SLC19A1 B3GNT5 WT1 NUMB GP1BA CAT CASP7 DDIT3 CDC42EP3 IFNB1 PNISR ATP6V0C PDCD5 IL2 NTRK3 KLHL23 GMPPB FCGR2A CDC6 KLK3 ENTPD2 ATP7A SERPINB2 AMBP PRKCI WDR17 TRPV2 MMP1 BTG2 MMP3 UCHL1 H2BC21 TNFRSF8 GCLM IL11 PABPN1 MICB NEK4 CALU CASP2 RPS24 CCNL1 MAP2K1 RBM8A MFSD6 NCAM1 PBX1 MDN1 PRR3 DMD MANEA BIRC5 TPRG1L ANAPC5 CLEC2D DGCR8 CENPI ISLR CRLF2 EP300 SLC16A14 HMMR ZNF503 SHISA8 STAT6 PPP1R1B ETAA1 POFUT4 SNX11 BBC3 HTR2A DHTKD1 ARHGDIB UCP2 SLC20A2 EDNRB RPL37A NOX4 CENPF DPYD HTR3A HOOK3 SIRPB1 RPSA MR1 LRP8 NR1I2 SLAMF7 PROM1 SNX5 GPT IGFBP2 LHB COL3A1 UBE2I RFTN1 CD200 RBM25 BATF2 RORA ORAI1 CCND1 ASNS YY1 NFE2L3 EFS SIRT3 CD47 LIMK1 ARL5A NAGLU TMEM107 SPTA1 IFT25 PRKCD PCSK7 ODC1 TNFSF4 MZB1 IL15 RAB8B MAP1LC3B ZBTB14 CLASP2 LMNB1 FAM171B DPP7 BTK SASH3 CABLES2 ABCB1 CCL7 YTHDC2 PRC1 VIM APOH ZNF207 PAX2 CNTLN LACTB2 CDC42SE1 CD79A CFLAR RARA ATF3 MMP9 RPA2 TRIR DNAH8 POGLUT1 LIFR GPR55 TPI1 CETP GPATCH11 GPR21 FBXW7 RBM23 TRAF3IP3 CSAD SCD5 AKT3 SLC2A3 SSTR2 ENPP2 ITGB7 MBNL3 ADCY10 CDC42EP4 SEC62 TNFSF10 DNMBP KLF4 EPHB1 PAWR TNFRSF10A SNRPN PPP4R3B RHOQ RBM5 ADAT2 RGS16 TNFRSF13C CELF1 JUNB PTPRC CD37 CYSLTR1 BTG1 DNAJC7 BOK DEPDC1 HILPDA RLN2 HLA-DRB4 DROSHA XIRP2 MLLT3 LRRC8C NQO1 LBH SPRY1 PTPRG LMO2 HELLS CASP1 IGF1 ANXA5 PSMB5 CBX5 EIF3A MT-CO2 FAM174A DICER1 TRA2A MBTD1 CCL5 PTK2B ATP7B RPL17 TSPO LAMP3 TOPBP1 PDZK1 HSPB1 BRCA1 NR2E3 MB CDKN2C LRCH3 PRKCB TRPM4 SPTAN1 OTP MLH1 CD44 NUP98 GPC3 CD69 SPHK2 PCF11 RUNX3 ARHGEF7 ADAM9 GPR63 CYP1B1 SRI UBE2J1 TCAF1 EVPL MAPK14 WDR33 HARS1 RABGGTB GPNMB TMEM223 ZNF691 ARF1 RCC1L NDE1 GARS1 COMTD1 BLMH SYP ARHGAP5 FSHB MFN2 TRIO RARG TYMS CNOT6L NHSL1 ATP8B1 SHH RYR1 PSME4 SELE WNT5A ADA DUSP2 ZNF823 CEBPB PSEN2 PYM1 KARS1 NASP CHTF18 FOXP2 AQP9 ABCC5 TF CADM1 EPC1 ABCC6 MTHFR EIF4E WDHD1 TUBG1 MYD88 CREBZF ABCA4 DES FGR PSPC1 MMP2 EIF3B SESN2 SPIN4 CD40 HINT1 CREB1 EHBP1L1 RASSF4 CCNA2 IL1B TENM2 PTAFR GZMB PGP TUBA1C F5 HDAC3 STAG1 TGFBR3 MGMT TGIF1 RPL23 PCED1B POU2AF1 SGO1 ITGB8 CAMKK1 ABCG2 PRLR UPB1 RPL6 OXA1L PSMD10 FGD4 TOP2B NME9 H2BC3 TMCO6 SPOCK3 ZC3H12A PARK7 MNDA CD9 MARS1 TRPV4 RAB20 EPG5 NR2F2 PIK3R1 BCAT1 ANXA1 IFT43 SAT1 CREBBP PARP2 MS4A1 ATP6V1C1 ALK GOSR1 FMNL3 CYLD MERTK PDS5B ZBTB10 CARMIL2 KRT19 INHBE USP12 C1GALT1 CCL22 CCL20 TASOR2 CD40LG TCF3 RAD54L CCNG2 ABCC3 BACH2 FRZB TNFSF9 CGB3 NOL4L XBP1 ESR2 DCTN2 ITPRID2 PRKDC CASP8 TMX4 CEP135 GNA15 CD79B GDAP1 DDX50 SLC31A1 TNFRSF10B H2BC10 MICAL3 DIDO1 KLF6 IFI44 SETD1A APOC3 BRIP1 NAMPT PHF11 ACHE TCIRG1 AKT1 TFF1 RNF34 WEE1 TUBB1 DPP4 CFTR VHL KRAS CD5 SMAD1 REPS1 BTG4 ANPEP HES1 PRDM1 DUSP4 MTRF1L HSPB8 ADGRF4 BRAF NNT PTPN13 SCG5 OCLN CD14 IL2RA CREBRF XRCC4 CP NR1H4 FSCN1 PRR12 NCF2 KLHL28 SIX1 CCHCR1 TNF FEN1 PABPC1L LTF UNC119 LCOR NUF2 OGG1 AIFM1 JAK3 MAN2A1 ALDOC ZNFX1 PDLIM2 PKMYT1 HMGB1 DYNLT2 POGZ TGFB1 PTPN3 LRRFIP1 MKLN1 PDCD1 PDE4B MAP4 AR PIK3CA NAPB PATZ1 DCN EXOG APAF1 CYBA LPL ARHGAP15 MAPK3 MST1R TCF19 IRAK2 LAP3 THRA DCAF8 ZBTB24 GDF15 CD7 MCM4 NR5A2 NDRG4 CCND3 CCL13 MTHFD1 ERN1 GFER TP63 CYP24A1 PHF6 DNAJB2 ANKRD33B WNK1 SLC22A3 BIRC7 UBALD2 SLCO4C1 SRC BCL2A1 NFE2L2 SYK IGH ZMIZ2 RECQL4 GPATCH2L H2BC12L TRIM13 ALB PRDM16 GPHN CCR6 KCMF1 SKP2 ISG20 BGLAP CLOCK CSTF1 SRM IL13 MYOG PLAUR TEP1 HAUS2 DFFB MT-ND6 LRSAM1 PILRA S100A9 CYP3A7 ARMC8 WDR76 CXCL11 RELA DNTT NCEH1 CLSPN H4C3 SRSF7 RBL1 CHEK2 CLN3 GMFB MTCP1 B2M ABCC10 FYN F3 BSG POLD3 CTNNB1 CD109 FDFT1 DENND5A MKI67 CCT3 HDAC9 SLC22A5 DHDH SLCO1B3 FLNC GLIPR1 CXCR4 FIP1L1 INS POLR1B IGFBP7 TOP1 WDR72 RNF213 RPS6KA1 CPSF6 VDR TGM2 S100A10 HDHD3 IFRD1 BRWD1 IKZF1 SELP VPS13A FTO ANP32E FOS DIABLO CYP4V2 ACTG1 PPP1R15A ABCA5 SOCS1 HIP1R DNAJC15 MYCN CSNK1G1 UBAP2 NUCLEOLIN HSPA4 HPDL TRAPPC10 CD27 TUBA3C IQGAP2 RAB6A TMEM106C TXN ERBB4 GSTA1 TSC22D1 NOL12 FOXP3 PEA15 SRGN CD52 INA NPPB NOP2 B3GALT6 ID2 CXCL13 IL36G DCUN1D4 ACTR2 H3C7 JUND AURKA POSTN TP53 TGM1 REV1 CALCA MTNR1B PTK2 NUP153 MARS2 UBE2Q2 CCL1 LCP1 RRAGC NGF TFPI TAF1D MAPKBP1 PEX13 CCND2 BDNF RBM15 INTS11 LGALS3BP VCAM1 GPR84 IFIH1 IFIT2 TAF5L UBE2G1 TFAP2A TBC1D12 RGS10 PTBP1 STK4 NME1 PCNA HDAC4 NUDT6 IFT20 HIC1 EXT1 BAK1 MGA BAG1 AMH CANX SP140L TMEM80 GLI1 CD80 LZTS2 SCLT1 CAMK2D FAM81A KLF12 ARAP2 INTS5 LCE1B ZEB1 FUBP1 LUM ELANE RUNX1 SPIC LZTFL1 KRT7 PLPP3 SH3TC2 PRKAA1 TLR10 EGR1 PIN1 RASEF NFATC2 SUPT20H DNAJB1 RSKR UBE2C TPM4 SUN2 DHRS2 IDH2 WNT1 TSEN15 EIF1AD CDCA7 CCNB2 MRPS16 SPART BACE1 DLGAP1 CYCS CACNB2 JADE2 ALPP SLC25A37 PCNX1 SNAI2 CLIC1 BCL6 SERTAD3 FAM76B PCSK1N SYNE2 CNOT3 MAP3K1 CD55 YWHAZ IRF4 MYOT APEX2 SOCS3 FBXO9 MXD1 ABCG4 HAT1 CTNNAL1 PDK3 FBXL4 AURKB ITGAM IER3 MT-ND2 SERPINB8 ABCB6 PIK3CG PLEKHG1 HSPB2 EBF1 FAM13C STS BCOR DNMT1 ATOX1 MED29 IL6 SYPL2 NOTCH3 ZNF143 ENOX1 ABCA12 MAPK10 HEPH SYNE1 AXL MACIR STAMBPL1 EPSTI1 TBC1D4 PRAME EGR3 ZNF672 RAC2 TINAG RPS6 TAGLN FCER2 AREG SLIT2 SKIL SNAPC3 GPBP1L1 IL7 TRIM29 BMP2 H2AX LNPEP TUBB4B RGS6 PCGF2 MTMR2 PAIP1 FOSL2 EZH2 RRM2B BAG4 RPL7 FOSL1 ADORA2A FANCF BMP7 NAA50 PCBP1 SLC29A2 MAP2K4 MAFF SMAD2 TGFBI TNFRSF17 SETBP1 LIMS1 NTRK2 IVNS1ABP RGL1 PTPRR JMJD1C ANKDD1A IFI27 ANKRA2 MAP3K7 CDK10 APOLD1 IFI44L MBP USO1 ETS1 PNP LIMA1 TNFSF13 TNFRSF11B THBS1 TXNIP IGFBP3 TMEM43 NGDN TUBA1B BAX RALBP1 IL5 NCR3LG1 PMAIP1 RFFL PIK3R2 TNFRSF6B MRPL30 GTPBP3 ART1 MBD4 RPRD1A HNRNPR TIMP1 RAB21 GFI1 TPMT PRX ERICH3 CD36 MAGEA1 SLC61A1 BNIP3 ZMYM2 NACA TMEM215 IL3 MT1H LRRCC1 KITLG AVP DUSP10 CTSD MET PAQR4 GPD2 KLHL14 VEGFC SRSF3 MDM2 HMGN5 ILDR2 ASPM EPHX1

Column: 6010952.f1.xlsx-Polydatin-Polydatin-related
Caption: Supplementary file 1: the potential targets of polydatin in the treatment of vincristine-induced neurotoxicity  Click here for additional data file
Genes (77): CYBB CXCL8 CCND1 AKR1B1 TNF CCL2 UGT1A1 MTOR UMOD CYP1A1 MAPK3 SLC5A4 SIRT1 NPPA MYH7 SQSTM1 PTGS2 NFE2L2 EGFR PARK7 CXCL10 ARNT ADORA3 TUG1 G6PD SLC2A9 ABCC2 PTGS1 IL4 MAPK7 ESR2 PPARGC1B SHH NQO1 HLCS SLC22A1 LCT ULK1 MAPK1 IFNG TSHR TYR AHR ATG5 SLC22A12 TGFB1 NOX4 MMP1 ADORA2A KEAP1 SLC22A4 ORAI1 CAT IL1B CCND2 AGT SLC29A1 ABCG2 MFN2 MMP7 IL6 RELA GLI1 BCL2 PDE5A SLC22A5 RHOA SLC5A1 PPP1R12A TGFA PRKN TP53 NTS SOD2 SLC22A6 SLC5A2 MMP8

Column: 6010952.f1.xlsx-common_genes-Intersection_genes
Caption: Supplementary file 1: the potential targets of polydatin in the treatment of vincristine-induced neurotoxicity  Click here for additional data file
Genes (46): MMP1 MTOR SLC22A5 PTGS2 CCND1 EGFR MFN2 G6PD BCL2 IL4 TGFB1 RELA CXCL8 ORAI1 GLI1 CXCL10 MAPK3 TNF NPPA NOX4 ADORA2A SLC29A1 AKR1B1 SIRT1 CCND2 CYP1A1 RHOA SOD2 NQO1 AGT IFNG TP53 UGT1A1 NFE2L2 ABCC2 ABCG2 SHH IL1B SQSTM1 CCL2 CAT PTGS1 ESR2 IL6 PARK7 MAPK1

Column: MI2022-6010952.nxml--Unnamed_0
Caption: 8 classification methods (stress, betweenness, closeness, degree, DMNC, EPC, MNC, and radiality) in cytoHubba (**Table 2**)  The top 10 gene rank in cytoHubbaStressSQSTM1IL-1βTP53IL-6NQO1PARK7CCND1RELAMAPK1MAPK3
Genes (9): TGFB1 IL6 MAPK1 MAPK3 RELA CCND1 TP53 CXCL8 TNF

Column: MI2022-6010952.nxml--Rank_methods_in_cytoHubba; MI2022-6010952.nxml--Unnamed_2; MI2022-6010952.nxml--Unnamed_5
Genes (10): IL6 CXCL8 IL1B MAPK3 CCL2 IL4 RELA TNF TP53 MAPK1

Column: MI2022-6010952.nxml--Unnamed_3
Genes (9): PTGS2 CXCL10 IL4 IFNG CCL2 CXCL8 SQSTM1 IL1B TNF

Column: MI2022-6010952.nxml--Unnamed_4
Genes (10): TNF IL4 MAPK1 CCL2 IL6 BCL2 RELA MAPK3 TP53 CXCL8

Column: MI2022-6010952.nxml--Unnamed_6
Genes (10): PARK7 CCND1 RELA IL6 SOD2 NQO1 TP53 IL1B MAPK3 MAPK1

Column: MI2022-6010952.nxml--Unnamed_7
Genes (10): MAPK1 RELA SQSTM1 TP53 CCND1 NQO1 IL1B IL6 MAPK3 PARK7
